Source: Rummagene, which extracts columns of genes from supplementary tables. Genes are given as human symbols even where the study used another organism, and not in the table's order.

Genes (22): TOMM40, GAB2, A2M, ABCA2, DNMBP, CLU, ABCA7, ATP8B4, MS4A6A, PICALM, CR1, CD33, BIN1, OTC, ADAM10, APOE, SORL1, BACE1, PLD3, TREM2, CTNNA3, OLR1
Column: jpm-10-00115.nxml--Gene
Caption: recycling, regulation of autophagy, phagocytosis, cholesterol efflux, axon guidance, and cytokine-mediated signaling pathway [2,8,21,23,24,25] (**Table 2**)  Genetic variant, max magnitude, chromosome position, and clinical characteristics of definite AD cases carrying risk variants of principal sporadic form of Alzheimer’s disease (SAD)-associated genes. ApoE: Apolipoprotein ETOMM40rs157582rs2075650APOErs429358rs449647TREM2rs143332484rs75932628ABCA7rs115550680rs200538373rs72973581rs78117248CLUCR1rs3818361CD33MS4A6ABIN1PICALMSORL1rs1784931PLD3CTNNA3DNMBPrs10883421BACE1rs4938369GAB2ADAM10rs61751103ATP8B4ABCA2OLR1A2MOTC

Paper: PMC7563360
